Paper: PMC12333997
Source: Rummagene, which extracts columns of genes from supplementary tables. Genes are given as human symbols even where the study used another organism, and not in the table's order.

Column: pone.0328682.s011.csv--genes_name
Genes (1398): ABCA1, ABCA7, ABCC6, ABCC8, ABCD1, ABCD4, ABCG1, ABL1, ACBD3, ACE, ACER1, ACER3, ACP1, ACSF3, ACSL3, ACSL4, ACTA1, ACTB, ACTC1, ACTG1, ADAMTS13, ADAMTSL1, ADCYAP1, ADCYAP1R1, ADIPOQ, ADRB2, AFG3L2, AGER, AGPAT1, AGPAT2, AGR2, AGR3, AGRN, AGT, AGTR1, AHCYL1, AIFM1, AIMP1, AKAP6, AKAP9, AKR1B1, AKT1, ALB, ALDH3A2, ALG1, ALG11, ALG13, ALG14, ALG2, ALOX15, ALOX5, ALPL, ALPP, AMFR, ANK1, ANK2, ANKLE2, ANKS4B, ANKZF1, ANXA2, ANXA5, APAF1, APEX1, APOA1, APOB, APOE, APP, AQP11, ARF1, ARFGAP2, ARL6IP1, ARL6IP5, ARRB1, ARSA, ARSH, ASL, ASPH, ATF1, ATF2, ATF3, ATF4, ATF6, ATF6B, ATG10, ATG14, ATG7, ATG9A, ATL1, ATL2, ATL3, ATM, ATP13A1, ATP13A2, ATP1A1, ATP1A3, ATP2A1, ATP2A2, ATP2A3, ATP2C1, ATP5MK, ATP7A, ATR, ATXN2, ATXN2L, ATXN3, AUP1, AVP, B2M, BACE1, BAD, BAG3, BAG6, BAK1, BAX, BBC3, BCAP29, BCAP31, BCHE, BCL2, BCL2L1, BCL2L10, BCL2L11, BDNF, BECN1, BET1, BFAR, BGLAP, BHLHA15, BID, BIRC2, BLZF1, BMP2, BNIP1, BOK, BRAF, BRCA1, BRCA2, BRSK2, BSCL2, BSG, BTRC, C1R, C1S, C2CD2L, C3orf52, C6orf120, C9orf72, CACNA1A, CACNA1C, CACNA1S, CALHM1, CALM1, CALM2, CALM3, CALR, CALR3, CALU, CAMK2A, CAMK2D, CAMK2G, CAMLG, CANT1, CANX, CAPN2, CAPN3, CARD14, CASC3, CASP1, CASP12, CASP2, CASP3, CASP4, CASP7, CASP8, CASP9, CASQ1, CASQ2, CASR, CAST, CAT, CAV1, CAV3, CBY1, CCDC47, CCDC88A, CCDC88B, CCK, CCL2, CCL4, CCN2, CCND1, CD36, CD4, CD59, CD74, CDC42, CDH1, CDH2, CDIPT, CDK1, CDK2, CDK5, CDK5RAP3, CDKAL1, CDKN1A, CDKN1B, CDKN2A, CDKN3, CEBPB, CERS6, CERT1, CES1, CFLAR, CFTR, CGRRF1, CHAC1, CHAT, CHEK1, CHERP, CHP1, CHRM3, CHRNE, CIRBP, CISD2, CKAP4, CLCC1, CLCN1, CLGN, CLN3, CLN5, CLN6, CLN8, CLU, CNIH4, CNR1, COL13A1, COL1A1, COL2A1, COL4A1, COL7A1, COLGALT1, COMP, COMT, COPA, COPB1, COPB2, COPE, COPG1, COPS5, CP, CPQ, CPT2, CR1, CRAT, CREB1, CREB3, CREB3L1, CREB3L2, CREB3L3, CREB3L4, CREBBP, CREBRF, CREBZF, CRH, CRHR1, CRHR2, CRP, CRYAB, CSNK2A1, CSTB, CTH, CTNNB1, CTSB, CTSD, CUL3, CXCL8, CYB5A, CYB5R3, CYB5R4, CYBA, CYBB, CYCS, CYP17A1, CYP19A1, CYP1A1, CYP1A2, CYP1B1, CYP21A2, CYP2A6, CYP2B6, CYP2C19, CYP2C9, CYP2D6, CYP2E1, CYP3A4, CYP51A1, DAB2IP, DAD1, DAPK1, DAXX, DBH, DCSTAMP, DDHD1, DDIT3, DDOST, DDRGK1, DDX3X, DEGS1, DELE1, DERL1, DERL2, DERL3, DES, DGAT1, DGAT2, DHCR24, DHCR7, DHDDS, DHX36, DICER1, DLAT, DLD, DLG1, DMD, DMPK, DNAH8, DNAJA1, DNAJB1, DNAJB11, DNAJB12, DNAJB14, DNAJB2, DNAJB9, DNAJC10, DNAJC18, DNAJC3, DNM1L, DPAGT1, DPM1, DPM2, DPM3, DRD1, DRD2, DSP, DSPP, DST, DUOXA1, DUSP19, DYNC1H1, DYRK1A, DYSF, E2F1, EBP, ECPAS, EDEM1, EDEM2, EDEM3, EDN1, EEF1A1, EEF1B2, EEF1D, EEF2, EGF, EGFR, EGR1, EIF2AK1, EIF2AK2, EIF2AK3, EIF2AK4, EIF2B1, EIF2B5, EIF2S1, EIF4E, EIF4G1, EIF5A, ELAVL1, ELAVL4, ELN, ELOVL1, ELOVL2, ELOVL3, ELOVL4, ELOVL5, ELOVL7, EMC1, EMC10, EMC2, EMC3, EMC4, EMC6, EMC7, EMC8, EMC9, EMD, ENPP1, ENTPD5, EOGT, EP300, EPAS1, EPHX1, EPM2A, EPO, ERAP1, ERAP2, ERBB2, ERGIC2, ERGIC3, ERLEC1, ERLIN1, ERLIN2, ERMARD, ERMP1, ERN1, ERN2, ERO1A, ERO1B, ERP27, ERP29, ERP44, ESR1, ESYT1, ESYT2, EXT1, EZH2, F10, F2, F3, F5, F7, F8, F9, FAAH, FAF1, FAF2, FAM120A, FAM8A1, FANCD2, FAS, FASLG, FBN1, FBXO17, FBXO2, FBXO27, FBXO44, FBXO6, FCGR2B, FGF2, FGF21, FGFR3, FGFR4, FICD, FITM2, FKBP10, FKBP14, FKBP1A, FKBP1B, FKBP4, FKBP5, FKRP, FLNB, FLOT1, FLT3, FMR1, FN1, FOS, FOXO1, FOXO3, FOXRED2, FURIN, FUS, G3BP1, G3BP2, G6PC1, G6PC2, G6PC3, G6PD, GABARAP, GABARAPL1, GABARAPL2, GABRA1, GADD45A, GANAB, GAPDH, GATA1, GBA1, GBA2, GBF1, GCH1, GCLC, GDF15, GET1, GET3, GET4, GFAP, GFPT1, GH1, GHRL, GJA1, GLA, GLUD1, GOLGA2, GOLGB1, GOLPH3, GORASP1, GORASP2, GOSR1, GOSR2, GPAA1, GPAT3, GPER1, GPI, GPR37, GPX1, GPX7, GPX8, GRAMD1A, GRAMD1B, GRIA1, GRIN1, GRIN2A, GRIN2B, GRINA, GRP, GSK3B, GSR, GSTM1, GSTP1, GTF2I, H2AX, H6PD, HACD2, HACD3, HACE1, HACL2, HADHB, HAX1, HCRT, HDAC6, HERPUD1, HERPUD2, HFE, HGSNAT, HIF1A, HLA-A, HLA-B, HLA-C, HLA-DPB1, HLA-DRA, HLA-DRB1, HLA-G, HM13, HMGB1, HMGCLL1, HMGCR, HMOX1, HMOX2, HNF4A, HNRNPK, HNRNPU, HP, HRAS, HRC, HSD11B1, HSD11B2, HSD17B10, HSD17B12, HSF1, HSP90AA1, HSP90AB1, HSP90B1, HSPA13, HSPA1A, HSPA1B, HSPA1L, HSPA2, HSPA4, HSPA5, HSPA6, HSPA8, HSPA9, HSPB1, HSPD1, HSPG2, HTR1A, HTR2A, HTR3A, HTRA2, HTT, HUWE1, HYOU1, IAPP, ICAM1, ICMT, IER3IP1, IFNG, IGF1, IGF1R, IGF2BP1, IKBKG, IL10, IL15RA, IL18, IL1A, IL1B, IL1RN, IL2, IL6, INPP5K, INS, INSIG1, INSIG2, INSR, ITGB1, ITPR1, ITPR2, ITPR3, JAGN1, JAK2, JKAMP, JPH1, JPH2, JPH3, JPH4, JSRP1, JUN, KCNA2, KCNB1, KCNE1, KCNE2, KCNH2, KCNIP4, KCNJ11, KCNJ2, KCNJ5, KCNMA1, KCNN4, KCNQ1, KCNQ2, KDELR1, KDELR2, KDELR3, KDR, KDSR, KEAP1, KIF1C, KL, KMT2B, KNG1, KPNA2, KPNB1, KRAS, KRT8, KRTCAP2, KTN1, LACC1, LAMA2, LAMP1, LAMP2, LBR, LDHA, LDLR, LEP, LGALS1, LGALS3, LGI4, LIN28A, LIPC, LMAN1, LMAN1L, LMAN2, LMBRD1, LMNA, LMNB1, LNPK, LONP1, LPCAT1, LPCAT3, LPL, LRIT3, LRP2, LRP6, LRPAP1, LRRC59, LRRK2, LSG1, MAGEA3, MAN1A1, MAN1B1, MAN2B1, MANF, MAOA, MAOB, MAP1LC3A, MAP1LC3B, MAP2K1, MAP2K3, MAP2K4, MAP2K6, MAP2K7, MAP3K5, MAP3K7, MAPK1, MAPK10, MAPK13, MAPK14, MAPK3, MAPK8, MAPK8IP1, MAPK9, MAPKAP1, MAPKAPK2, MAPT, MARCHF6, MARCKS, MATN3, MBTPS1, MBTPS2, MCFD2, MCL1, MDM2, MECP2, MEF2A, MEF2C, MET, MFN2, MGAT2, MGST1, MIA2, MIA3, MICA, MICB, MLEC, MMGT1, MMP2, MMP9, MOGS, MOSPD2, MPO, MPPE1, MR1, MSRA, MSRB1, MSRB3, MTDH, MTHFR, MTOR, MTTP, MUC1, MUC5AC, MX1, MYC, MYDGF, MYH6, MYH7, MYLK, MYO9A, MYOC, MYRF, MZB1, NACA, NAGLU, NAPA, NAT8, NBAS, NCCRP1, NCK1, NCK2, NCLN, NCSTN, NDRG1, NDUFS4, NDUFS8, NF1, NFE2L1, NFE2L2, NFKB1, NGF, NGLY1, NHLRC1, NIBAN1, NLRP1, NLRP3, NOD2, NOL3, NOS1, NOS1AP, NOS2, NOS3, NOTCH1, NOTCH2, NOTCH3, NOX4, NOX5, NPC1, NPC2, NPLOC4, NPM1, NPPA, NPPB, NPY, NQO1, NR1H2, NR1H3, NR3C1, NR3C2, NR4A1, NRAS, NRBF2, NRG1, NSDHL, NSF, NSFL1C, NUP210, NUPR1, OLR1, OMA1, OPA1, OPRD1, OPRM1, ORAI1, ORMDL3, OS9, OSBP, OSBPL3, OSBPL8, OXSR1, OXT, OXTR, P3H1, P3H4, P4HB, P4HTM, PABPC1, PACS2, PALS1, PARG, PARK7, PARP1, PARP16, PCK1, PCNA, PCSK6, PCSK9, PDCD6, PDE5A, PDHA1, PDHB, PDIA2, PDIA3, PDIA4, PDIA5, PDIA6, PDLIM1, PDX1, PDZD8, PEF1, PEMT, PEX11B, PGRMC1, PIEZO1, PIGA, PIGB, PIGBOS1, PIGC, PIGH, PIGK, PIGN, PIGS, PIGT, PIK3C3, PIK3CA, PIK3CG, PIK3R1, PIK3R2, PINK1, PITPNB, PITPNM1, PKD1, PKD2, PKM, PKP2, PLA2G4A, PLA2G4C, PLA2G6, PLCG1, PLD3, PLEKHF2, PLG, PLN, PLOD1, PLOD2, PLOD3, PLP1, PLPP3, PMAIP1, PMEL, PML, PMM2, PNKD, PNPLA6, POFUT1, POGLUT2, POMC, POMP, POMT1, POMT2, PON1, PON2, POP1, POR, PPARA, PPARG, PPARGC1A, PPIA, PPIB, PPIF, PPM1L, PPP1CA, PPP1R15A, PPP1R15B, PPP2CB, PPP3CA, PRDX1, PRDX2, PRDX3, PRDX4, PRDX5, PRDX6, PREB, PREP, PRKAA1, PRKAA2, PRKAB1, PRKCA, PRKCD, PRKCQ, PRKCSH, PRKD1, PRKDC, PRKN, PRKRA, PRL, PRNP, PROC, PROS1, PSEN1, PSEN2, PSENEN, PSMA7, PSMC6, PSMD2, PTEN, PTGIS, PTGS1, PTGS2, PTK2, PTP4A1, PTPA, PTPN1, PTPN11, PTPN2, PTPRC, PURA, PXN, QDPR, QRICH1, RAB10, RAB18, RAB1A, RAB1B, RAB2A, RAB3GAP1, RAB6A, RAC1, RACK1, RAF1, RAP1GDS1, RARA, RASGRF1, RASGRF2, RCN1, RCN2, RCN3, REEP1, REEP4, REEP5, RELA, RER1, RET, RETREG1, RFT1, RHBDD1, RHBDD2, RHOA, RIC3, RINT1, RMP64, RNF103, RNF121, RNF13, RNF139, RNF175, RNF183, RNF185, RNF186, RNF19B, RNF5, RNFT1, RNFT2, ROCK1, RORA, RPA1, RPE65, RPL10, RPLP0, RPN1, RPN2, RPS27A, RPS3, RPS6, RPS6KA3, RPTOR, RRBP1, RSAD2, RTN1, RTN2, RTN3, RTN4, RUVBL2, RYR1, RYR2, RYR3, S100A1, S100A9, SACM1L, SAMD8, SAR1A, SAR1B, SCAMP5, SCAP, SCAPER, SCARA3, SCD, SCFD1, SCN10A, SCN1A, SCN5A, SCP2, SCYL1, SDF2L1, SDHA, SDHB, SEC11A, SEC13, SEC16A, SEC22A, SEC22B, SEC22C, SEC23A, SEC23B, SEC23IP, SEC24A, SEC24B, SEC24C, SEC24D, SEC31A, SEC31B, SEC61A1, SEC61B, SEC61G, SEC62, SEC63, SEL1L, SEL1L2, SELENOF, SELENOK, SELENON, SELENOS, SELENOT, SELP, SERINC3, SERP1, SERP2, SERPINA1, SERPINA2, SERPINC1, SERPINE1, SERPINH1, SERPINI1, SESN2, SET, SETD2, SFTPC, SGF29, SGK1, SGPP1, SGPP2, SGSH, SGTA, SGTB, SHC1, SHH, SHISA5, SI, SIGMAR1, SIL1, SIRT1, SIRT2, SIRT3, SLC1A1, SLC25A1, SLC27A2, SLC2A1, SLC2A4, SLC35B1, SLC37A1, SLC37A4, SLC39A14, SLC39A7, SLC4A1, SLC6A1, SLC6A4, SLC8A1, SLC8A3, SLC9A1, SLN, SMN1, SMPD1, SMPD2, SMPD4, SNAP25, SNCA, SNTA1, SOAT1, SOAT2, SOD1, SOD2, SOD3, SORL1, SORT1, SP1, SPAG5, SPAST, SPCS2, SPP1, SPTLC1, SQSTM1, SRC, SREBF1, SREBF2, SRI, SRL, SRP14, SRP54, SRP68, SRP72, SRPRA, SRPRB, SRPX, SSR1, SSR2, SSR3, SSR4, STARD3, STARD3NL, STARD5, STAT1, STAT3, STAU1, STC2, STEEP1, STIM1, STIM2, STING1, STIP1, STK25, STK39, STT3A, STT3B, STUB1, STX17, STX18, STX5, STXBP1, SUMF2, SURF4, SVIP, SYNCRIP, SYT2, SYVN1, TANGO2, TAOK3, TAP1, TAP2, TAPBP, TAPBPL, TARDBP, TBL2, TBXAS1, TECR, TECRL, TERT, TESPA1, TEX2, TEX264, TF, TFEB, TFG, TFRC, TG, TGFA, TGFB1, TGFBR1, TGM2, TH, THBS1, THBS4, TIA1, TIAL1, TJP1, TLR2, TLR3, TLR4, TLR7, TLR9, TM7SF2, TMBIM6, TMCC1, TMCO1, TMED1, TMED10, TMED2, TMED4, TMED7, TMED9, TMEM117, TMEM129, TMEM208, TMEM214, TMEM259, TMEM33, TMEM43, TMEM67, TMTC3, TMTC4, TMUB1, TMUB2, TMX1, TMX2, TMX3, TNF, TNFRSF10B, TNFRSF1A, TNFSF10, TOR1A, TOR1AIP1, TOR1AIP2, TOR1B, TP53, TPM1, TRA, TRAF2, TRAF6, TRAM1, TRAM2, TRAP1, TRAPPC11, TRAPPC12, TRAPPC2, TRAPPC3, TRAPPC4, TRAPPC5, TRAPPC9, TRDN, TREM2, TRIB3, TRIM13, TRIM25, TRIP11, TRPA1, TRPC1, TRPM2, TRPM4, TRPM8, TRPV1, TRPV4, TSC1, TSPO, TTC23L, TTF2, TTN, TTR, TUSC3, TXN, TXNDC12, TXNDC5, TXNIP, TXNRD1, TYR, UBA5, UBA52, UBAC2, UBB, UBC, UBE2D1, UBE2D2, UBE2D3, UBE2G2, UBE2J1, UBE2J2, UBE2K, UBE2N, UBE4A, UBE4B, UBL4A, UBQLN1, UBQLN2, UBQLN4, UBXN1, UBXN10, UBXN2B, UBXN4, UBXN6, UBXN8, UCHL1, UCP2, UFC1, UFD1, UFL1, UFM1, UGGT1, UGGT2, UGT1A1, UGT1A10, UGT1A3, UGT1A4, UGT1A5, UGT1A6, UGT1A7, UGT1A8, UGT1A9, ULBP1, UMOD, UNC93B1, UQCRFS1, USE1, USO1, USP13, USP14, USP19, USP25, USP9X, UVRAG, VAMP1, VAMP7, VAPA, VAPB, VCAM1, VCL, VCP, VCPIP1, VDAC1, VDR, VEGFA, VHL, VIM, VKORC1, VKORC1L1, VMA12, VMA21, VMP1, VPS33A, VRK2, VWF, WDR83OS, WFS1, WWOX, XBP1, XDH, XIAP, YBX1, YIF1A, YIF1B, YIPF5, YKT6, YOD1, YTHDF2, YWHAE, YWHAZ, YY1, ZC3H12A, ZDHHC4, ZDHHC6, ZFAND2B, ZFYVE1, ZFYVE27, ZMPSTE24, ZW10

Column: pone.0328682.s012.csv--Genes_name
Genes (415): ABCC1, ABCC5, ABHD12, ACADSB, ACO1, ACOT1, ACSF2, ACSL1, ACSL3, ACSL4, ACVR1B, ADAM23, ADAMTS13, ADIPOQ, AEBP2, AGPAT3, AGPS, AHCY, AIFM2, AKR1C1, AKR1C2, AKR1C3, AKT1S1, ALDH3A2, ALOX12, ALOX12B, ALOX15, ALOX15B, ALOX5, ALOXE3, AMN, ANO6, AQP3, AQP5, AQP8, AR, ARF6, ASAH2, ATF2, ATF3, ATF4, ATG13, ATG16L1, ATG3, ATG4D, ATG5, ATG7, ATM, ATP5MC3, BACH1, BAP1, BCAT2, BECN1, BEX1, BID, BMAL1, BRD2, BRD3, BRD4, BRD7, BRDT, BRPF1, CA9, CAMKK2, CARS1, CAV1, CBS, CCDC6, CD44, CD82, CDC25A, CDCA3, CDH1, CDKN1A, CDKN2A, CDO1, CFL1, CGAS, CHAC1, CHMP1A, CHMP5, CHMP6, CHP1, CIRBP, CISD1, CISD2, CISD3, CLTRN, COPZ1, COX4I2, CP, CPEB1, CREB1, CREB3, CREB5, CS, CTSB, CYB5R1, CYBB, CYGB, CYP4F8, DAZAP1, DCAF7, DDR2, DECR1, DHODH, DLD, DNAJB6, DPEP1, DPP4, DUOX1, DUOX2, ECH1, EGFR, EGLN2, EGR1, ELAVL1, ELOVL5, EMC2, ENO3, ENPP2, EPAS1, ETV4, EZH2, FABP4, FADS1, FADS2, FANCD2, FAR1, FBXW7, FGF21, FH, FLT3, FNDC5, FOXO4, FTH1, FTL, FTMT, FURIN, FXN, FZD7, G6PD, GABARAPL1, GABARAPL2, GALNT14, GCH1, GCLC, GDF15, GJA1, GLRX5, GLS2, GOT1, GPAT4, GPX4, GRIA3, GSK3B, GSTM1, GSTZ1, HCAR1, HDDC3, HELLS, HIF1A, HILPDA, HMGB1, HMOX1, HRAS, HSF1, HSPA5, HSPB1, IDH1, IDH2, IDO1, IFNA1, IFNA10, IFNA13, IFNA14, IFNA16, IFNA17, IFNA2, IFNA21, IFNA4, IFNA5, IFNA6, IFNA7, IFNA8, IFNG, IL1B, IL6, INTS2, IREB2, ISCU, JUN, KDM3B, KDM4A, KDM5A, KDM5C, KDM6B, KEAP1, KIF20A, KLF2, KLHDC3, KMT2D, KRAS, LAMP2, LCE2C, LCN2, LGMN, LIFR, LIG3, LONP1, LPCAT3, LPIN1, LYRM1, MAP1LC3A, MAP3K11, MAP3K14, MAPK1, MAPK14, MAPK3, MAPK8, MAPK9, MAPKAP1, MARCHF5, MDM2, MDM4, MEF2C, METTL14, MFN2, MGST1, MIB1, MIB2, MICU1, MIOX, MLLT1, MLST8, MMD, MPC1, MS4A15, MT1G, MTCH1, MTDH, MTF1, MTOR, MUC1, MYB, MYCN, NCOA3, NCOA4, NDRG1, NEDD4, NEDD4L, NF2, NFE2L2, NFS1, NOS2, NOX1, NOX3, NOX4, NOX5, NQO1, NR1D1, NR1D2, NR4A1, NR5A2, NRAS, NT5DC2, NUPR1, OSBPL9, OTUB1, P4HB, PANX1, PANX2, PAQR3, PARK7, PARP1, PARP10, PARP11, PARP12, PARP14, PARP15, PARP16, PARP2, PARP3, PARP4, PARP6, PARP8, PARP9, PDK4, PDSS2, PEBP1, PEDS1, PEX10, PEX12, PEX2, PEX3, PEX6, PGD, PGRMC1, PHF21A, PHKG2, PIEZO1, PIK3CA, PIR, PLA2G6, PLIN2, PML, POM121L12, POR, PPARA, PPARD, PPARG, PPP1R13L, PRDX1, PRDX6, PRKAA1, PRKAA2, PRKCA, PROK2, PROM2, PRR5, PTEN, PTGS2, PTPN18, PTPN6, QSOX1, RARRES2, RB1, RBMS1, RELA, RICTOR, RPL8, RPTOR, RRM2, SAT1, SCD, SCP2, SELENOI, SENP1, SESN2, SIAH2, SIRT1, SIRT2, SIRT3, SIRT6, SLC11A2, SLC16A1, SLC1A5, SLC25A28, SLC38A1, SLC39A14, SLC39A7, SLC3A2, SLC40A1, SLC7A11, SMAD7, SMG9, SMPD1, SNCA, SNX4, SNX5, SOCS1, SOX2, SQSTM1, SRC, SREBF1, SREBF2, SRSF9, STAT3, STING1, STK11, SUV39H1, TAFAZZIN, TBK1, TERT, TF, TFAM, TFAP2A, TFR2, TFRC, TGFB1, TGFBR1, TIMM9, TIMP1, TLR4, TMBIM4, TMSB4X, TMSB4Y, TNFAIP3, TOR2A, TP53, TP63, TRIB2, TRIM21, TRIM26, TRIM46, TSC1, TTPA, TXN, TYRO3, ULK1, ULK2, USP11, USP35, USP7, VCP, VDAC2, VDR, WIPI1, WIPI2, WWTR1, YAP1, YTHDC2, YY1AP1, ZEB1, ZFP36
